Paper: PMC7139879
Source: Rummagene, which extracts columns of genes from supplementary tables. Genes are given as human symbols even where the study used another organism, and not in the table's order.

Column: BMRI2020-8348147.nxml--Gene
Caption: hypomethylated sites were identified. Detailed information of 10 differentially methylated sites was presented in **Table 2**  The detailed information of 10 differentially methylated sites in ADTXNIPNOGFAM82A1MYNNANKRD34BSTAMBPL1CDKN1CCORO2B
Genes (8): ANKRD34B CDKN1C CORO2B MYNN NOG RMDN2 STAMBPL1 TXNIP
